Source: Rummagene, which extracts columns of genes from supplementary tables. Genes are given as human symbols even where the study used another organism, and not in the table's order.

Genes (11): ANAPC10, ANAPC4, HOMER3, PDE4D, RUVBL1, SEPTIN10, SEPTIN2, SEPTIN7, SEPTIN9, TRAF7, WNK1
Column: elife-89424-supp2.xlsx-Table-Gene

Paper: PMC11065422
